Paper: PMC3626793
Source: Rummagene, which extracts columns of genes from supplementary tables. Genes are given as human symbols even where the study used another organism, and not in the table's order.

Column: 1559-0275-10-2-S6.xls-Additional_file_6-Unnamed_6
Caption: method, raw values, and coefficients of variation (CVs) can be found in Additional files **6**  Additional file 6Final set of control peptides used for normalization  Click here for file
Genes (8): TUBB4B, ATP5F1A, TUBB, RPS3, UBB, TALDO1, GAPDH, RPL27A

Column: 1559-0275-10-2-S10.xls-Additional_file_10-Additional_file_10_SRM_ratios_for_each_peptide_DS_CN; 1559-0275-10-2-S11.xls-Additional_file_11-Additional_file_11_SRM_ratios_DS_CN_and_mean_CV
Caption: coefficients of variation (CVs) can be found in Additional files 6, 7, 8, 9, **10**  Additional file 10SRM ratios for each peptide (DS/CN)  Click here for file
Genes (17): AKAP12, TALDO1, TUBB4B, RPS3, PYGL, TUBB, NES, SOD1, ATP5F1A, PLOD2, UBB, RPL27A, GAPDH, MCAM, IGF2R, DPYSL3, TPM2

Column: 1559-0275-10-2.nxml--Gene_name
Caption: control pair (CN:CN) was applied to the list of proteins of each experimental pair (CN:T**2**)  Proteins that show increased expression in T21 amniocytes (n = 31)AK6AMIGO2ARSACD9CNN3COL8A1CPA4CRYABCTSZDDAH1DNPEPDPP7GREM1LCRMPLPCAT2MFI2MYH10NAAANAGLUP4HA1PFKLPLOD2PPME1PYGLS100A10SFXN1SIAESLC25A4SOD1TPM2UAP1
Genes (31): UAP1, MELTF, PYGL, TPM2, DPP7, MYH10, AK6, PLOD2, CTSZ, AMIGO2, PFKL, SOD1, NAAA, PPME1, CRYAB, P4HA1, SLC25A4, SFXN1, COL8A1, SIAE, CNN3, DPYSL3, NAGLU, GREM1, ARSA, DNPEP, LPCAT2, CD9, DDAH1, S100A10, CPA4

Column: 1559-0275-10-2-S9.xls-Additional_file_9-Unnamed_1
Caption: and coefficients of variation (CVs) can be found in Additional files 6, 7, 8, **9**  Additional file 9Individual and mean CV for each peptide  Click here for file
Genes (18): GAPDH, ATP5F1A, PLOD2, IGF2R, RPL27A, TALDO1, KLK3, TUBB, MCAM, UBB, TUBB4B, DPYSL3, TPM2, AKAP12, SOD1, RPS3, PYGL, NES

Column: 1559-0275-10-2-S5.xls-Additional_file_5-Additional_file_5_SILAC_H_L_average_ratios_for_seven_housekeeping_proteins
Caption: H:L ratio of these housekeeping proteins from the SILAC results was 1.02 (Additional file **5**)  Additional file 5SILAC (H/L) average ratios for seven housekeeping proteins  Click here for file
Genes (7): RPL27A, UBB, TALDO1, TUBB, TUBB4B, RPS3, GAPDH
